Paper: PMC4445140
Gene lists read by software from the paper's tables and supplementary files (Rummagene). Names were converted to human gene symbols, whatever the organism studied; row order is not kept.

Column: nihms647338.nxml--Unnamed_1
Caption: remained genome-wide statistically significant after re-imputing genotypes with imputation parameters set to maximise accuracy (**Table 1**)  Association test results for loci associated at p<5×10−8 in the second imputation stage. Results reported for ovarian cancer in BRCA1 and BRCA2 mutation carriers, ovarian cancer as well as serous subtype in OCAC, the meta-analysis for ovarian cancer, and for the meta-analysis for all tumour histologies in BRCA1 and BRCA2 and serous ovarian cancer in OCAC. SNP with smallest p-value reported for each locusNearestgeneWNT4RSPO1SYNPO2GPX6ABOATAD5
Genes (6): WNT4 RSPO1 ABO ATAD5 GPX6 SYNPO2
